Paper: PMC8892337 (part 3 of 4)
Source: Rummagene, which extracts columns of genes from supplementary tables. Genes are given as human symbols even where the study used another organism, and not in the table's order.

Column: pnas.2107406119.sd01.xlsx-Upregulated_genes-genes
Genes (2445): PLD1, SLC66A3, LPL, RND3, SERP1, DDIT4, SLC1A1, TSEN34, DBNDD1, RNPEP, SYDE2, MEST, SEMA3C, CAPN2, STK17A, UEVLD, ARHGEF26, AGAP3, NFU1, UCN2, CLTA, MUC1, FAM227A, TMEM50B, SMARCA2, SRA1, GNB4, C11orf24, ARFGAP3, RAB20, CAP2, ZNF654, PAM, KIAA0930, RPS6KA2, DYNLRB1, SLC22A3, LRRN1, SPINT2, MYO1E, DALRD3, SPSB3, REEP2, PRDM1, HINT1, PFDN4, TMEM87A, ARL2BP, NPPB, RBFOX2, USP43, GNE, FOSL1, SEC16A, CAPN7, SPTLC2, PKP2, JAG2, P4HA2, MPV17L, ZFYVE1, TEX9, UPP1, SLC36A1, S100A3, TRAP1, FKBP7, PPM1K, FAHD1, RILPL1, SCRN1, KDELR2, CCND2, LYST, GAS6, BLTP1, ARCN1, FAS, DDHD1, MOAP1, SUSD1, SPRYD3, TDRD7, MEF2C, LMCD1, TBC1D17, PAPSS2, PTCH2, VASH2, PLCD3, MFHAS1, CD63, TBC1D2, IGF2R, YIPF2, FOXL1, TTC13, SERPINB9, CEP97, MED23, NBPF10, STX4, MGAT4A, NEK6, RAB29, ADAM19, NCR3LG1, CADPS, MARK1, CADM4, RNF113A, JPT1, ACTG2, GLT8D2, PIGA, THBS3, COL12A1, FKBP14, DEPP1, REEP5, CPA4, ZNF853, ELAVL2, FBXO27, MBOAT2, ADAM15, RAB36, KRT7, EPB41L4B, ZBTB43, MAP3K14, PSMG4, PPCS, LPIN3, FAM228B, KIF21A, TXNRD1, CXADR, HMCN1, RBM20, FAM3C, KCTD20, XRN1, XYLT2, ATP1B1, LONRF2, TNFRSF11A, ANGPT1, SEMA7A, MBOAT1, WNK4, XK, SIDT2, PECR, DDAH1, MYNN, FLI1, GPR176, CCNDBP1, CRIPT, SHROOM4, ARFGEF2, FBH1, NAP1L3, EML1, PIGK, MAPK8IP1, MXD1, CALD1, PBXIP1, SLC41A2, DYRK4, GNA11, IL11, MTSS2, STEAP2, RAI1, NTRK3, CYGB, SLITRK4, PTCHD4, PTGES3L, PNMA1, SORBS2, ITGA11, RPIA, EFEMP2, SPAG1, ZNF488, TNFAIP1, MAMDC2, TGFBI, SPATS2L, MLKL, TRIM47, SOX2, HES4, ZFHX2, FAM13B, MAFK, FABP5, SFT2D2, FBXL20, KIF13A, RNF141, RAB22A, ITGAV, IDUA, MAGEH1, ZFYVE21, SMAD2, PRR5L, CAVIN1, PHTF2, SLC25A43, BPHL, PRSS23, TMEM117, PNPLA2, NRP2, MCF2, SOX7, ATG12, C3orf52, MYL4, PSEN1, LAMP2, TOM1L2, TMEM123, DOCK9, FCHO2, NCSTN, URGCP, UNC13B, SYTL2, KIAA2013, SLC25A30, SCAI, NINJ1, ADAMTS9, HACD1, MED8, MTCL1, ATP6V0E1, ARHGAP45, PDLIM4, MAP3K12, MRAP2, GALNT1, S100A4, CNIH4, PDGFRL, SUGCT, ENTREP1, TMCC3, EMILIN2, TLCD3A, CDH9, LHFPL6, SAMD8, GLCCI1, ITGA2, SFRP1, CDKN1A, PATJ, CRYZL1, SHOC2, TMBIM1, LAMTOR3, SMIM3, TMEM43, DYNLT1, CLN5, MFSD6, DYNC1LI2, LGALS8, ATCAY, CCDC74A, SQSTM1, MR1, LRRC32, RSU1, CXCL6, ST8SIA2, ATP11B, DPP7, FOXP4, KIAA0040, DCAF6, LRPAP1, TNFRSF21, HERC4, SOCS2, VPS9D1, VIM, RNF128, KIFBP, CNTN2, CEP170B, ATAD3A, SHC2, LRATD1, RIOK3, MAST4, KCTD11, EXT2, JAM2, GLB1L, CALB2, PICALM, APP, CCSER2, RIN1, GARNL3, ADAMTS5, WDR5B, DCTN4, PTHLH, BORCS7, SMAD7, RCHY1, APPBP2, CBFB, RAB3B, SENP2, P3H3, SLC25A3, HERPUD2, AGPAT3, NKX3-1, DEGS1, MEF2A, SAR1B, SNTB2, VAT1, COA8, TSG101, CFH, ARPC1B, ABRACL, ANKIB1, OSBPL10, ASPH, JKAMP, EPS8, TRNP1, GOLGA2, MAP6, MMP24OS, AFAP1L2, EMP3, IGFBP6, IBTK, TSLIG3A, GALK1, CETN2, UFM1, FKBP9, SEC24D, DAZAP2, SLC46A1, SSR3, STX2, DAAM2, SLC1A2, F5, VPS4B, MED12L, CTH, PLEKHO1, IQGAP1, RERG, NRBP2, CHPF, LAMB1, ANKRD39, PJA2, ADORA2B, OGFR, RAB1A, NFATC2, PLEKHG3, TAP1, FECH, AMPD2, CALCOCO2, ALCAM, CDH8, CACNA1A, GJA3, HAND1, IGF1R, IFT38, UAP1L1, MECOM, RYR2, RCOR1, SERPINI1, SEC61A1, PAK6, CASP6, SESN1, DAAM1, SCN2A, TVP23B, SNX4, MIB2, PRR14, LUM, SEC24A, LIMA1, TRIP6, TENT5B, PARP14, AKAP5, MORF4L1, PRXL2C, TRIM22, NNMT, PHF11, MAN2B2, ADGRL4, MYLIP, CD55, CUL9, PDGFB, KCTD10, ATP5MG, ACOT9, CYB5R3, LIF, PCDHA4, MUC19, BCL2L1, RTL9, MAP7D1, BBS9, FBXO8, DNAJC25, SGPP1, DOCK10, DDX60L, IGFBP2, USO1, MSRB3, MYOM3, RTN4, GDF6, APBB1, CYFIP2, CLDN10, AP1M2, APOBEC3C, MAP1A, GPR155, SLC7A2, HLA-C, GABRA5, TTLL7, MYADM, OGFRL1, AASS, NF2, E2F7, CDKN2B, TUFT1, PTPRK, TMCC1, GOLM1, BCL9L, PRICKLE3, CCNG1, RETREG1, NFIL3, CCND3, BEST3, BTG2, RABGEF1, PTPRO, TMEM169, SVIL, FBN1, INHBA, RRAD, BACE1, RANBP6, SCN9A, SLC2A14, CFAP36, DENND4C, SLAMF8, CHIC1, DSTN, SRP14, METTL21A, ARHGEF17, MAP2K4, GPX8, CAVIN3, NACAD, ZRANB1, PAWR, HOOK3, PYGB, MICOS13, SRGAP1, YPEL5, ADGRA2, SDHAF4, YPEL2, H2BC21, PTAR1, ANKRA2, TBC1D9, FHOD3, CTHRC1, RCN3, TMCC2, OLFML2B, ALX1, APLP1, RBL2, NHERF2, AMPD3, LIN7C, FAM124B, PPP3CC, P3H2, WEE1, ZNF860, EGR1, LZTS3, SLC35A3, CYS1, SULF2, DGKE, CD151, IFT20, ATP6V1E1, KLF7, C6orf141, FAM219A, MCTP1, THBS2, IL17RA, ENKD1, NETO2, TRPC1, CREBL2, NBEAL1, PHC2, TRIM58, DPP9, SYNM, CA8, KIAA1217, SYNC, RIN2, SFXN4, EFNA1, NLGN4X, NDUFAF3, MYL6, NEFH, ERLEC1, ANK3, CPEB4, CLCC1, DUSP3, PPP1R14A, UBE2A, RAB27B, ATF6B, PHKB, SELENOT, PEG10, BMF, ARHGAP18, TBC1D20, RAB21, SET, RBMS1, ARSK, NIPAL3, GLT8D1, RARB, CLBA1, NEDD4, TSPAN4, RIT1, KLHL17, LRRTM4, LPCAT2, FAM163A, UGCG, SLC16A9, SLC38A6, ENTPD4, PPP2R3A, CYSTM1, PLOD1, DHDDS, CREG1, MDM2, APLP2, CD83, CCDC184, FN1, YME1L1, RNF144B, ZBTB7B, PGM2L1, TOB2, NXPE3, ZNF264, TANC2, SLC44A1, ZFP30, SNX7, TM4SF1, ANXA4, VGLL3, CDKN2A, DIS3L, MKRN1, BPNT2, ZNF597, SMAD3, ZNF337, TPD52L2, FAM167A, GPRASP1, CPVL, DDHD2, CRTAP, IAH1, RIPK1, RNF11, PDE3A, CCDC91, RSKR, ACER2, SPON2, PTPN14, NELL2, SMAP2, ADGRG6, NIBAN1, SRPX2, RFK, RECQL, ATXN1L, SYNGR2, KCNN2, LAMP5, ZNF618, SAT2, DSC3, UBE2H, SH3BGRL3, ELFN2, TSPOAP1, MYL12A, CYB5R1, CFLAR, CTSA, LAT, POSTN, ARSA, NUMBL, RALA, EPAS1, CAP1, PLTP, IDH3A, MACF1, TMEM9B, FXR1, CCDC80, NOG, ATG16L1, PITPNM1, TNFRSF10A, TANC1, RIPOR1, STAT5B, P4HTM, GOLGB1, CLN8, ADCY9, NGF, FYCO1, REPIN1, PGPEP1, GREM1, POLR3G, FBRS, NR3C1, PACS1, LDAF1, KIF1A, SLC9A7, HOXB6, CPEB1, EIF2AK3, FBXO2, ECE1, DPYSL5, MBTPS2, MTMR3, KDM5B, SERAC1, MITF, ARHGEF10, TRIM16, PLPP4, MIGA1, PIN1, HSPA4L, KIAA1671, AKAP11, STC2, DNER, DNAJC6, PHYH, YBX3, MOB3A, AP1S1, STAM2, PLEKHA2, SLC6A17, IFT81, GLIS3, BBS10, CACNG4, LRRN4, PANK1, MXD4, STC1, AGRN, PRKAR2B, PGAM1, ANKRD1, CCDC112, PPL, ABCA12, TMOD2, CD82, ALDH1L2, CA13, LACC1, UBASH3B, NIPAL4, ACTR10, CD46, SLK, ADPGK, FAM20A, TXNDC12, LNX1, EFR3A, ITSN1, LTAP1, TMEM62, PNMA8A, ANKRD18B, IFNAR2, LRP1, ADPRS, AIG1, ANKMY2, SLC25A4, TMEM178A, ELF4, CD44, PARD6G, HOOK1, VDR, BRMS1L, MYH11, CHMP1B, MICAL1, ZDHHC21, VIL1, KLC2, STAC, FADS3, PRRG1, INAFM2, FEZ1, ARL1, ARHGAP10, C12orf75, SIRPA, NPDC1, MTM1, CRIM1, HAPLN1, PDLIM2, OTX2, NRG1, PXDC1, SLC39A6, LIMCH1, ABHD2, GALNS, KLHDC7A, PLCB4, TSPAN11, YIPF5, CHODL, RGS20, CD248, GDF15, LSM1, FBXO10, EZR, ANGPTL2, CALCOCO1, PAFAH2, DTX4, DGKA, PPM1D, MEGF6, ZNF622, IFNGR2, NES, SYNJ2, MBLAC2, ASPHD1, RAB11FIP1, HYAL3, ITM2A, SAC3D1, CDC42EP3, BST1, COBL, IL1A, CD109, SLC9B2, PMEPA1, AREL1, CDK19, OCLN, SLC30A7, ME3, PLAC8, ITGA6, LCTL, IFNAR1, PGM3, STRADB, AKAP9, ADIPOR1, SELENOS, BHLHE40, PRPSAP1, SERTM2, CPOX, TRIM6, PLPP1, GLIPR1L1, TENM2, LRCH2, TGFB1I1, PDGFC, MMGT1, DST, HS6ST2, RAB4A, IKBIP, PFDN5, ITPRIPL2, JAK1, ARL10, CD59, CPNE7, MFAP3L, SPATA2L, FEZ2, INSIG2, HSDL2, ZHX1, VAT1L, ELOVL1, TRIM3, PDE4C, WHAMM, KCNJ2, RAB13, SAMD4A, ITGB3, NAV3, SPESP1, MUS81, PLEKHG1, PLCD1, RRAGD, TMC7, MED14, SPTY2D1, SNRNP27, SPNS2, VCL, ITGA4, USP15, MREG, IMPDH1, SLC16A10, SEC23A, MYDGF, SVIP, CNEP1R1, DACH1, COL18A1, TAFA2, AZIN1, NPTX1, RAB31, CSMD3, TPM1, DUSP14, C3orf70, RASEF, TRIM55, NR2F2, HSD17B10, ARMH3, MAFF, PLD3, PTGES, PNPLA6, B4GALT4, ARFGAP1, AAK1, CIMAP3, CACUL1, GOLGA4, ITGA1, FLII, SPTBN2, CNN1, AFTPH, INA, GLS2, EDC4, RAB24, DDA1, MYL12B, EMC7, FOXL2NB, PAMR1, KLHL2, EPDR1, CXorf38, VPS35, TMEM255A, MTFR1L, ACADVL, KATNBL1, SLC8A1, ADAMTS2, SYDE1, PCYOX1, ALPK3, CPE, TP53INP1, PDGFD, NTRK2, CHURC1, DNAI3, DUSP2, AKAP7, INKA2, TNFRSF12A, OSTF1, HIVEP3, SLC4A2, SLC36A4, CAMK2D, KMT2A, NOX4, MRTFB, NID2, TSPAN2, RSRP1, TMEM245, SGMS2, AQP1, GPRC5C, ACTA2, GNPTG, SLC49A4, BICD2, CRLF3, BDNF, ZNF398, C7orf25, UQCC6, ZFYVE26, STYX, SDE2, TPK1, PALS1, ANO8, F2R, PRKAG2, SMYD2, SS18, MAP3K7CL, ADAMTS4, SMURF2, SEC23B, NABP1, BLTP2, DSTYK, AHNAK, SPRED3, TMEM158, TIMP3, OSMR, PDXDC1, LRRC8E, AKTIP, CEBPB, MMP24, SYT1, GADD45A, NOTCH2, SNX14, RAP2B, PCGF5, NME3, ABCA1, GPD1L, CHN1, SEC61A2, GPRC5A, PLOD3, MVP, HPS5, DNAJC16, RAB28, LRSAM1, ORAI2, AADAT, PI4KB, DYNC2H1, DNAJC10, PLPPR5, CREB3L1, POLH, DCAF12L2, DYRK1B, PTPMT1, GSTM3, BTG1, MAP7D2, ZNF584, MYOF, MAN2B1, PELI3, TMEM120A, RBMS2, ZNF512B, APMAP, OSBPL3, CCDC172, ATP6V1A, BLOC1S2, CPPED1, UGP2, CENATAC, STX7, GOLGA8B, TMEM68, PLP2, FNDC3A, ASTN2, CHLSN, JUNB, PRKAB2, BCL6, PLAU, SEMA3B, FAM219B, PLAAT3, SYT6, ABCA3, PDLIM1, STUB1, PEX13, LCA5, ARHGAP23, CHST7, TOX, INPP5F, BTBD6, DPYSL3, BLTP3A, OSTM1, HACE1, FSTL3, NTS, STARD3NL, CCDC50, ASAH1, BNC2, TENT5A, MIA3, HYDIN, SLC12A4, PARD3B, ANKRD13C, UCHL1, BTG3, ZNF841, KRCC1, PRUNE2, WIPI1, DAP, ASAP2, F3, CTSV, CPEB2, SCD5, PTPN13, METRNL, TM2D1, JAZF1, IGFBP5, SLC4A7, GREM2, NQO2, TMEM215, LACTB, CBLB, ATRN, CCDC88C, WDR44, NDN, MICALL1, GDI1, COL5A1, ENO2, TCTN2, HCCS, ARRDC4, SPARC, GOLM2, VLDLR, LAMA1, CRACD, DNAH5, AP5Z1, MFN1, ZFP90, LMBR1L, PFN2, PALM2AKAP2, FLNB, KIFC3, ENTPD6, ADRB2, PAPPA, TRERF1, SLC17A5, TNFRSF10B, SLCO1B1, TRAK1, SLMAP, HCFC2, B3GNT9, CNIH3, NHLRC3, PTX3, COL4A4, MRPL17, CNN2, TFAP2A, MYBL1, KCNMA1, FBXW11, ACER3, KCNJ8, AP1S2, MAPRE3, SV2C, TPM4, TMEM120B, OPTN, ZBED11, FRY, PLEC, DHRS1, SLC2A10, LATS2, NTPCR, KRT19, TRIO, KCNK6, EDA2R, DPH3, GSDME, FAM111A, MICB, CLDN1, NHLH2, SUSD5, PCSK1N, EHD1, PM20D2, BCAS4, TCF7L2, RALGAPB, TMEM183A, BNIP3L, DNAAF11, AR, ADAMTS14, PLK3, EDN1, FRMD3, UBTD1, ATP6V1B2, PRMT2, ODAPH, CSRNP1, PFKP, S100A11, PLXNA3, PRKAA2, JAM3, LAMA2, RARRES2, NUP58, MTURN, PIEZO1, MORN4, BMAL2, GRAMD1B, FBXO28, HP1BP3, LURAP1L, PTPDC1, CEP250, STX10, COPB1, RRM2B, SSC5D, SKIC8, TCTN1, MED31, BBX, DOCK8, BTBD9, GLIPR1, ARMCX4, SCN3B, RAB6B, VAMP3, NRBP1, ERCC4, RAB30, ST3GAL5, MSANTD4, CD2AP, ARMC2, TERF2IP, SESN3, TRAF3, FHL1, LITAF, CRISPLD1, ARFIP1, ACOX1, MGST3, TOX4, CPQ, EBNA1BP2, ATP6AP1, HDIP1, ANO6, C2CD2, LAMB2, BTBD19, FLG, MCFD2, ZNF468, TMEM138, PEAK1, FAM50A, METRN, PRNP, ERBB3, TGFB2, EML2, THRB, DLG3, SCUBE3, CTSB, TNFRSF19, TMEM192, KCTD9, COL4A2, CEBPZOS, CASP3, EGLN1, ENPEP, KRR1, CDR2, NCS1, LAYN, FILIP1L, EHD2, CD24, NEURL2, FOSL2, TVP23C, RPS27L, SEC13, ADAMTSL3, LASP1, GATM, MICAL2, PPIC, SPEG, SLC25A51, ATXN1, CLCA2, GULP1, DHX40, NDRG1, ST8SIA1, ADGRE5, TCEA3, GOLGA3, RAB5B, FBRSL1, FUCA1, GNS, ARPC2, TRIR, CBR3, PLXDC1, ATP9A, ALPK2, MTMR9, TOP6BL, CTIF, DTNA, SLC2A12, CCNL2, FTL, CBR1, FXR2, EXTL3, MAGED2, PLEKHG5, TBC1D8B, GNB5, GABARAPL2, DYNC1H1, GLIPR2, SHROOM3, EHHADH, DTD2, CASK, NSF, MCAM, PPP1R37, MGLL, C11orf87, ACTC1, TUBB2A, RTL10, UACA, SPATA2, TCEAL3, TAGLN, SIL1, COG6, ST14, ZDBF2, NIBAN2, TAPBP, SHCBP1, ERP44, ANXA11, DIXDC1, CSF1, STXBP6, SENP5, TM7SF3, PLAAT1, TINAGL1, TSPO, ADCY3, S100A10, TMED3, PRKCE, PDLIM7, P3H1, FOXL2, ARTN, PBK, ANXA2, RNF103, SUN1, H1-2, TESK1, AKT1, TRIM35, TTN, ADAMTS16, DIPK1A, SEC11A, PLEKHA7, TEAD1, SYS1, H2AX, AEN, CADPS2, XPC, PLEKHG4B, DYNC1I2, SEL1L3, MAMDC4, NDFIP1, PPME1, TXNDC11, SIK3, C5orf24, ACKR3, TTC8, CBX8, PFDN1, MICALL2, CD164, SERPINB6, KCNA6, IGFBP7, SUMF1, DR1, ARPC5, LPP, ESYT2, CROT, CYP7B1, INPP5D, COL4A1, TUBB3, CPNE8, MAP3K9, MAP9, GPR137B, CTNND2, NCEH1, GBE1, SLC16A3, EGFR, CTSZ, AFAP1, TRIM36, BBS7, TNFAIP8, FRMD4A, SLC9D1, IFITM10, TEX264, MAPKBP1, WRNIP1, PCGF3, FERMT1, PLAUR, ARHGEF3, PTPRM, CPNE3, RASSF4, RIC8A, CSGALNACT1, PIK3CD, ULBP1, RUNX1, ISCU, JPH2, ACTA1, GSAP, SCRIB, PROM1, ZNF277, PWWP3B, ATP10D, SH3BGRL, TLCD4, LAMP1, BECN1, TMF1, OS9, ZNF316, TXNIP, CPZ, MIB1, CAPG, NR1H2, SPOCD1, CCT6A, TUBB2B, OSCP1, RAI14, MFSD1, RYR3, CEP43, PHF21A, MAP3K20, ADAM12, AKT3, COPG1, CD47, EXD2, TMEM200C, COX20, CCNG2, PDP1, DENND3, JAG1, PDLIM5, RASGEF1A, DNAJB2, KBTBD8, VAMP2, GCC2, DEUP1, ADGRG1, ADAM33, C1orf198, FAM13C, VPS13A, MOSPD2, IGDCC3, SP100, ATL3, TMEM165, MCEE, FAM43A, KLHL28, SLC7A6, ATP6V1C1, PLXNB2, CNPPD1, ANKRD18A, RBM38, VEPH1, TCEAL9, FBXL18, GNG12, SLC35A2, MAP1LC3C, USP12, TSPAN7, SPR, SACM1L, KIAA0319L, S100A16, TP53INP2, IL6ST, DNAJB4, RPS6KA6, CPM, CHPF2, MMP19, ZBTB47, NPTN, STX6, SIRT2, EDEM1, SLC1A4, CLTB, TNFRSF10C, TGM2, CRIP1, SRPX, PPM1B, TIRAP, TACC1, ARL8B, MAPK1, PTGFRN, HYCC2, SMIM43, MBNL2, MROH1, EPS8L2, NT5E, ZNF219, SLC22A5, GSG1, SPTLC1, SYNPO, ALS2CL, KLHL26, GOLGA7, ADCY6, GOLT1B, USP40, LDHA, GADD45GIP1, PLEKHA1, SDC1, RGL1, PDE4DIP, ERO1A, PLK2, MYL7, FBLN5, EMP1, CYP2U1, TRAPPC4, RTL6, NUAK2, POPDC1, TXNRD3, POFUT2, TNFSF4, MAGEL2, SFXN3, LAMA5, DUSP8, COL8A1, SESN2, ZDHHC14, FAXDC2, PLEKHF2, MAP1B, ANXA5, TEAD3, SYTL1, LMLN, ANXA3, CLU, WBP4, NOL9, DNAL1, SPIRE1, FZD6, DRAM1, EBI3, TRAM1, IL1R1, SIAE, STK10, HIP1R, GPER1, TMEM63B, HRAS, LMNA, CFAP69, TINCR, CTF1, RGS5, HBP1, FNDC4, THBS1, KLF9, CADM1, TRAPPC14, RAB32, IGFBP3, MXRA7, COL7A1, GAB2, STK4, DZIP1, ZNF267, ZNF385A, SH3BP4, LMAN1, ADAMTS1, C12orf76, ARLN, ATG13, SGCB, C2orf81, DAPK3, ATL1, ARID5B, CLDN7, BLVRA, DIP2B, APH1A, HEXA, TMEM64, SLC45A3, MATK, BCAP29, TRIM8, MYLK, APAF1, MYH9, MOB1B, TMEM59, SOX21, SPHK1, ABCA5, TWF1, PDZD11, CNOT6L, PRAG1, GDNF, ARRDC1, PLD5, MANBA, SGCE, GRIA1, JDP2, FAM114A1, PCSK5, SCML1, RABGAP1L, ECM1, ADA, CYB5R4, PKIA, ZBED8, ARF4, ELOVL7, GPSM1, IGF2, SPINT1, CPLANE1, RAP1A, ZMAT3, CSDC2, KLF6, ZBTB4, ZBTB18, IDS, ILDR2, PLXNC1, CFTR, CDC37L1, LMF2, CMTM4, SRPRB, TTC3, RNF182, ABL2, MORC4, MMP10, FSTL1, CSRP1, VPS41, AK1, SNTA1, BAHD1, EFCAB14, TMED4, MRPL1, NFKB2, DNAJB1, ZDHHC7, AXL, HS3ST2, DNAJB14, OLFML2A, PTPRN, PLPPR2, MYRF, FHL2, TNFSF9, UBR3, CLIP4, KIF1C, NKX3-2, HERC5, DCPH1, TSLIG3C, TOB1, FERRY3, COPB2, TMSB10, FGFBP3, SLC38A9, LYSMD1, EIF5A2, HSPG2, SETD4, ITIH5, SLC25A16, KCTD1, EPG5, BNC1, COL4A5, TAF9, FAM110C, TSLIG2, ATP8B2, ARMCX3, HSD11B1L, SLAIN1, GPR39, RTL8C, PIDD1, RUBCN, QSOX1, TRIAP1, LAMTOR5, ADAMTS12, LRRC1, ARPC3, ARHGDIB, BPNT1, B2M, CCDC122, TMEM130, SOX3, ANK1, STYXL1, TTC39C, MAST2, KIF5A, C8orf58, HMGA2, PDE4D, MRGPRF, NAGPA, LIMK2, ZSWIM8, ZNF469, NEFL, DAG1, ATOSB, HIC1, DYNC2LI1, UBE3C, DIO2, HEG1, CLIP1, PSTPIP2, SGTB, TMEM198, CLDN4, HPRT1, ITGA7, GAMT, BTBD10, TNFAIP3, UHMK1, CSGALNACT2, CAV2, GRAMD2B, GUCY1A2, TIAM2, PALM, MMP7, HIGD1A, NTN4, PRRC1, PCNX1, RAVER2, ANKRD33B, DPYSL4, TBC1D14, NKAIN4, ITPKB, ATG4A, PSAP, TM4SF18, CDC42BPG, EXT1, SEC22B, SPP1, ZC3H12A, JUND, STXBP1, PLIN3, WSCD1, ITGA3, ZNF655, MOSPD1, HHAT, DENND5B, ZCCHC4, KLHL42, BEX1, RNH1, FLNC, LRCH1, MAP2, FLT1, PPP1R15A, TCP11L1, SHTN1, IL10RB, PCYT1A, UBE2B, NAPG, RPS6KA4, MSANTD3, TBC1D19, GASK1B, PON2, CLGN, EPPK1, ZNF79, SLC10A3, TRIP4, FNDC1, TUBB6, AHNAK2, KATNAL1, TFPI2, MARVELD1, PPP1R12C, UBE2J1, TFPI, BMP1, MISO1, KDM4B, LRRC57, PHLDA3, PCLO, INPP1, ARMC8, DHRS3, CALU, ORAI3, FAM174A, CDC50A, FDXR, CNP, SLC39A7, CRY2, SLC2A8, EDEM2, CCDC126, RASGRF2, BTN2A2, SERPINB7, DIAPH3, GPX7, UBA6, TPGS2, BLCAP, CREB3, STK40, FBXL2, ADAM9, RBM24, PROCR, TFAP2C, PVR, TSC1, SPHK2, AHR, TBC1D10A, PROS1, RNF38, CDS1, MKNK1, NDFIP2, RUNX2, KDELR3, KCNE1, SP140, RFNG, RUFY2, DNAJC15, PPARA, MTHFD2, COMMD8, LGALS3, COL16A1, TXNRD2, CNIH1, SRSF8, DPYSL2, RFTN1, H2BC12, LYPD1, GFPT1, TNIP1, SIK1, P4HA1, SPRYD7, MFAP5, SLC25A32, C3, CNNM1, CHST6, TUSC2, NECTIN4, F2RL2, ANKRD13B, PHLDB3, FAM234B, SYTL5, EPHB6, ZFHX3, ERGIC2, STARD13, KLF3, BCL7A, BMAL1, NFATC2IP, PEAR1, PPP1R3D, SHISA9, FCGRT, ENPP4, VPS13C, LOXL4, CFAP45, HLA-B, RHOC, IFT43, PPP1R3B, PLPP5, RRAS, TNFRSF25, S1PR3, CASP7, FGF2, NAB1, ABHD15, ANXA1, ASCC3, CTSL, FAM20C, COQ10B, PNKD, GOLGA1, NADSYN1, USP16, C1orf21, BSDC1, JOSD1, DYNLL2, ADM, CTTNBP2NL, MYO6, TIGAR, CDH13, RGS3, MOK, CDH6, SH2D4A, MFSD12, FRMD6, SLC39A13, FAM131A, GCNT4, PDLIM3, FRMD5, TRAK2, SNTB1, JAK2, DMXL1, M6PR, BOK, MMP14, ALS2, RAB18, NUDT19, KIAA0232, POGLUT3, SACS, TMEM40, MOCS2, TICAM1, TP53I13, PID1, TUBA1A, MTLN, YKT6, VOPP1, RETSAT, KRT80, ACADL, NKIRAS1, MAL, ARL8A, ACAA1, CMKLR2, COL1A2, BASP1, ESRP2, FNDC3B, HABP4, EMB, MIMS2, FBXO44, CXCL14, ARMH4, DGKI, PIGS, PSEN2, ZDHHC9, CREB3L2, ITPKC, LRP5, SPON1, LOX, MOGS, CXXC4, CMBL, GABARAPL1, TLN1, ACBD5, GPR87, RHPN1, TSPYL4, SCCPDH, RALGDS, TGFBR2, LTBP1, NAT14, SEC11C, SCARB2, NUCB2, SSH1, SGPL1, GDE1, SRPRA, RAB11A, SPART, SBDS, OSBPL2, MON2, UTRN, HGSNAT, CPTP, IQCE, HOMEZ, CCDC92, SSPN, SLC35D2, SORT1, ZNF433, APELA, SMPD1, NRAS, SERINC1, ABCB6, L1CAM, FAT1, WDR1, RMC1, LEFTY1, ARL6IP5, CSPG4, DNASE2, ASB13, RIGI, PLA2R1, PHLPP2, ENTPD7, DOCK3, DYNLT3, SLC2A4RG, SNAPC1, STYK1, TIMP2, GPCPD1, NEXN, DHX32, SIAH2, TMT1A, CCN2, RNF19B, BBC3, RPS6KA3, COL17A1, GPC4, CCDC186, SERPINE1, RNF6, EMC3, FGD4, SLC25A20, TRIM2, TWF2, SNF8, PACC1, NRIP3, LCOR, TTC7A, DOP1B, FILIP1, DACT3, FOXD1, NBAS, SLC12A6, WDR47, CNOT6, COMTD1, SERPINB8, HEXB, SIRT7, DNAAF19, NECTIN1, FOXO4, TMEM263, MFSD8, NRK, PPP2R5B, RAB38, PLS3, GRN, TMEM47, RNF149, RCAN1, VWCE, FBXO22, OXTR, TPRG1L, PRKACB, SPATA18, NIPAL1, SNAP25, PIK3AP1, TCEAL1, HDAC9, DNAAF9, LEPROT, C9orf85, RASSF2, LY6K, GLRX3, LGR4, ATP6V1D, LINGO1, ATP6AP2, ECI2, SLC35D1, MYO1C, PARVA, ESCO2, IL32, SDC2, FAT4, REXO1, SLC40A1, TULP3, SLC4A11, PDPN, TNFRSF10D, YRDC, BIRC2, HIPK3, IFT56, C5orf15, ANKRD46, COL11A1, CERS1, COL25A1, IFFO1, RB1, PHTF1, ZNF747, TRIM46, TMED7, CAMK2N1, SMS, PEX11A, PALLD, RAB11FIP5, ANKRD52, TMEM25, PLS1, REEP3, PLAT, VPS37B, BCAR1, SLC25A46, TEX15, VGF, SLC38A1, ATOSA, CCN1, LOXL2, PLOD2, AFF3, CRIP2, CREB5, PGRMC2, PHLDA1, ETHE1, BAG2, B3GALNT2, AJUBA, SLC35B3, NACC2, VMA12, TBX5, EIF2AK4, BEND4, ATP6V1G1, DPPA3, COG5, SDC4, SLC6A9, RECK, NECTIN3, SOX15, TRIM25, CNOT12, IER3IP1, SIPA1, UBE2Q2, ALG9, CMPK1, EVI5L, EI24, RAB6A, RABAC1, STK38, DIAPH2, DAP3, EFR3B, GINM1, ADAMTS7, TBX18, MYO5A, ITM2B, SUSD6, MYL1, FRYL, RUSC2, RHOBTB1, PLCL2, MAPK8IP2, MEAK7, CDC42BPA, GCNT2, TRIML2, PRC1, TMEM184B, TCF7L1, B4GALT6, PTS, ERBIN, SLC6A15, FLYWCH1, HSD17B11, COL1A1, NECAP1, TSPAN13, XIRP1, ARID3A, ADAMTSL1, NTN1, MORF4L2, SELENOM, HECTD3, NCOA3, RND2, JUN, TRAM2, HBEGF, HIF1AN, NPEPPS, ATP7B, APH1B, CFAP298, IFT22, RRAGC, SYNJ1, GNG11, ZFAND2A, GTF2H1, OPCML, SEC31A, TMEM87B, LRATD2, ICA1, ACOX3, TPM2, SMPDL3A, FYTTD1, FAM168B, OCRL, NUDCD1, LIMS2, RIC1, FASTK, MRI1, ARRDC3, ILK, DNAJC30, IFI27L2, AMER2, MYL9, STK26, USP9X, TNRC6A, CAV1, RTCA, PRICKLE2, CAST, PHC3, FBXL3, MID1, SMTN, MICA, IPMK, ADAMTSL4, SYNGR1, EDIL3, CCDC90B, IRF1, USP28, DKK3, FZD2, CSTB, BPGM, CLSTN2, COPA, HECTD4, TP53I3, SDCCAG8, SECISBP2L, RNF4, KCNG3, TAGLN2, UGGT2, CLOCK, MATCAP2, ATF3, RP2, GMPR2, ZDHHC8, SLC35G2, RNF14, PAG1, IFFO2, HSPB8, LTBP2, FAM120A, BAZ2A, SYBU, ALDH18A1, KLHL21, MAP1LC3B, CFAP184

Column: pnas.2107406119.sd04.xlsx-S2B_veRegulationCellDiff-Unnamed_0
Genes (254): RUNX1, CEBPA, SHTN1, ATOH8, IL4R, JUND, METRNL, AKT1, TENM4, DNMT3B, RAC1, IGFBP3, LOXL2, TNFSF9, ADM, PPP2R5B, CDX2, VEGFA, SNAI2, RARRES2, IL6R, FAM20C, VLDLR, WNT5B, LGALS3, CA2, PROM1, ACVR1, BMAL1, INPP5D, ISLR2, ARPC2, SEMA7A, DKK1, CLIC1, PKDCC, TBX5, SF3A2, PDLIM7, CASP8, SMAD3, MACROH2A2, ASPM, CUX1, HAS2, EDN1, RAB11A, CLIP1, TGFBR2, APBB1, ZAP70, DAB1, NRG1, ZNF488, CMKLR1, PLCB1, KDR, SYNJ1, RPS6KA3, JAG1, ITGA3, ATP6AP1, FNDC5, ARRB2, BMP2, AXIN2, WNT3, NPTN, KDM4A, MORF4L2, RND2, MYADM, L1CAM, DPYSL3, METRN, NTN1, SFRP2, FOXC1, KCTD11, SIRT2, PPARGC1B, THRA, MEF2A, NTRK2, OLFM1, CXCL12, JUN, PALM, LMO3, BIN1, PTCH2, RB1, RRN3, JUNB, GCNT2, NUMBL, TNFSF4, CD24, NCOA1, VDR, FGF8, SMAD5, TRIM16, TGIF2, SNAI1, LEF1, SMAD1, BCL6, SPINT1, CDH5, TNFRSF12A, STAT5B, GREM1, HMGB2, ZMYND8, CDC50A, EOMES, BTG1, TSPO, PRPF19, LHX1, FGF18, GOLGA4, PDE3A, OLFM2, AGER, JAK2, LIF, NGF, FN1, ZFHX3, SHANK1, RIPK1, MMP14, ITPKB, IFITM1, BTK, TWF2, PRMT1, CTHRC1, CDC42, MEF2C, ADAMTS9, CREBL2, SOX2, NF2, CCN2, INHBA, IQGAP1, PLXNB2, PIN1, AR, FOS, SLIT2, GPER1, ZNF703, EHD1, SYT17, CCN1, PREX1, FEZ1, SYT1, CEBPB, NFATC2, SOX8, FRZB, ADA, RAB21, HAP1, MAP1B, ENG, DOCK1, TMEM64, C1QBP, PTN, EZH2, SFRP1, NTRK3, ANKRD1, SMAD2, TIAM1, LRP8, EHD2, WNT3A, CTH, GPRC5B, ARF1, SLC9B2, ARHGDIA, COL1A1, RET, GDF6, GDF15, NCOA3, IRX3, GLIPR2, ALX1, CD46, LPL, TCF7L2, SERPINE2, UNC13A, PARP1, AXL, ADNP, NGFR, RARB, PSEN1, CD101, SH3PXD2B, ZFP36L1, MESP1, S100A10, GDNF, FGF2, HIF1AN, TGFB2, CDH4, ANXA1, BDNF, TGFB1I1, GATA6, RAP1A, NEFL, ZNF385A, RUNX2, PNP, BCL11A, ABL2, ZBTB46, COBL, LRP5, GAS6, TIMP2, TGFB1, ETV5, ILK, EGR3, SAV1, TCF4, IL23A, CD83, ZC3H12A, MAGI2, IL6ST, STK4, BCL9L, PRDM1, MACF1, RREB1, CRTC1, GATA4, CSF1, ADRA2C

Column: pnas.2107406119.sd04.xlsx-S2CRegulation_Neuron_Diff-Unnamed_0
Genes (173): PQBP1, B2M, ARHGDIA, MEF2C, PTPRO, SEMA6C, COBL, L1CAM, METRN, SEMA4C, BDNF, RAB21, CTDSP1, ADRA2C, NREP, CDC20, S1PR5, NTRK3, CNTN2, RAB11A, EIF2AK4, PLK2, TNIK, CXCL12, SFRP2, NPTN, RTN4, MYCL, RET, PRPF19, TIAM1, GDF6, RND2, MACF1, ADNP, DPYSL2, SHANK1, PTPRG, KANK1, SPART, LINGO1, TGIF2, ZFHX3, RRN3, SDC2, RAC1, PTN, MIB1, ETV5, TCF4, SPP1, CRMP1, SNAP25, ITGA3, PALM, SSH1, SEMA7A, NTRK2, RNF6, VLDLR, NGFR, TIMP2, EFNA1, ISLR2, DIXDC1, ARF1, SOX8, PLXNB2, RAB29, FEZ1, MDM2, DAB1, PSEN1, TNFRSF12A, CHN1, BIN1, CDK5R1, HEY2, RYK, NCOA1, VIM, SEMA3B, PREX1, AKT1, BCL11A, ASPM, SF3A2, NRG1, TBX6, ABL2, ZMYND8, PTEN, UNC13A, GDI1, SYT17, NEDD4, NEFL, JAG1, MAP1B, DPYSL3, LRP8, CACNA1A, LRRC4C, SYNGAP1, NGF, ANKRD1, CDK5RAP2, CUX1, WNT3, DLL1, NGEF, SOX3, RAP1A, CDH4, PLXNC1, ADCY6, CHODL, XK, EZH2, OLFM1, SLIT2, EOMES, TPBGL, APP, PLXNA3, KCTD11, LRP1, PPP2R5B, BCL6, IRX3, MAGI2, LSM1, SEMA3C, BMP2, SFRP1, SYT1, SDK1, WNT3A, KDM4A, CLIP1, SIPA1L1, CRTC1, APBB1, SEMA4A, DTX1, IQGAP1, PLXNA2, FMOD, INPP5F, LZTS1, THY1, TWF2, GOLGA4, PDLIM5, CDC50A, ZHX2, TRPV4, DNMT3B, PLXND1, SOX2, SHTN1, RARB, NTN1, GPRC5B, INPP5J, DKK1, ILK, KEL, VEGFA, SEMA3F, FN1, EPHB3, NCS1
